Paper: PMC10732530
Gene lists read by software from the paper's tables and supplementary files (Rummagene). Names were converted to human gene symbols, whatever the organism studied; row order is not kept.

Column: sciadv.adj8442.nxml--Mouse; sciadv.adj8442.nxml--Unnamed_4
Caption: intracellular markers for 30 min at RT. Mouse and human panels are listed in **Table 3**  Mouse and human FACS antibody panelSurface markerLive/deadCD4CD2CD25PDL1FOXP3FOXA1PRKAG2LC3B
Genes (7): MAP1LC3B, PRKAG2, CD2, FOXA1, FOXP3, CD4, CD274
